Gene lists read by software from the paper's tables and supplementary files (Rummagene). Names were converted to human gene symbols, whatever the organism studied; row order is not kept.

Genes (5): CD68, GAPDH, CCL2, CD163, MSR1
Column: pone.0342526.s003.XLS-Sheet1-Target_SYBR

Paper: PMC12890166
